Gene lists read by software from the paper's tables and supplementary files (Rummagene). Names were converted to human gene symbols, whatever the organism studied; row order is not kept.

Genes (15): PTBP1, FGF20, COL6A1, BCORL1, MX1, ZNF703, PLA2G15, HDAC8, DOCK11, CALM3, PDE9A, DDX10, SYDE1, ZNF444, CPXM1
Column: 41598_2024_Article_77285.nxml-Table_3-Gene_name

Genes (42): RRAS, ACTR3B, PYCARD, IQGAP2, PTPRC, PITPNB, SYNGR2, LCP1, PARP4, MRC1, ARPC4, TNC, CTSS, IFIT5, PECAM1, LTA4H, TBC1D10C, ACE, RUNX1, CAPG, SPCS3, TOR1B, CYLD, C1QC, TOR2A, LACTB, GIMAP1, EPS8L1, MICAL1, TOR4A, OPTN, DSP, HPRT1, SYK, MAN2A1, ARPC5, NHERF1, ALDH2, RFTN1, NCEH1, COL12A1, STXBP2
Column: 41598_2024_77285_MOESM5_ESM.xlsx-ST1A-Unnamed_1

Genes (7): HDAC8, GREM2, DEFB1, FGF20, COL6A1, CNTN2, CALM3
Column: 41598_2024_77285_MOESM5_ESM.xlsx-ST1B-Unnamed_1

Genes (10): PARP4, CYLD, RRAS, HPRT1, RUNX1, SYK, TNC, COL12A1, PECAM1, CTSS
Column: 41598_2024_77285_MOESM5_ESM.xlsx-ST1B-Unnamed_7

Genes (7): COL12A1, IQGAP2, CYLD, PTPRC, ARPC5, TNC, PARP4
Column: 41598_2024_77285_MOESM5_ESM.xlsx-ST1B-Unnamed_8

Genes (18): IFNA14, IFNA16, IFNE, IFNA5, IFNA17, IFNA2, IFNA10, IFNB1, IFNA6, IFNK, IFNA1, IFNA8, IFNA4, IFNA13, IFNA7, CDKN2A, IFNA21, IFNW1
Column: 41598_2024_77285_MOESM6_ESM.xlsx-ST2A_IFN-Supplementary_Table_2A_hoCNL_affects_genes_coding_type_I_interferons_and_CDKN2A_in_melanoma_metastases

Genes (17): SOX12, FLRT3, MYOM2, CST11, PRNP, ADAM18, CSMD1, SGCZ, NAPB, CSTL1, FKBP5, NRSN2, MACROD2, RALGAPA2, XRN2, KIZ, ARMC12
Column: 41598_2024_77285_MOESM6_ESM.xlsx-ST2B_meta_all-Unnamed_1

Genes (6): PSIP1, ELAVL4, AGBL4, TTC39B, CCDC171, SNAPC3
Column: 41598_2024_77285_MOESM6_ESM.xlsx-ST2B_meta_all-Unnamed_3

Genes (41): ZYG11B, GPC6, PFKP, DAB1, TTPA, ZNF536, STX16, RIMBP2, CHCHD6, HIVEP3, GFUS, ECHDC2, LOX, PRDM6, FGF14, SHISA6, TSHZ3, MYO16, TAF13, WDR47, IRX1, LRP8, PIWIL1, PRKAA2, SNCAIP, CACNA1C, SSBP3, PLPP3, PCK1, PPIC, APCDD1L, SCP2, ZYG11A, ZBP1, TMEM167B, PREX1, SNX24, MROH5, NGF, CD101, PMEPA1
Column: 41598_2024_77285_MOESM6_ESM.xlsx-ST2B_meta_all-Unnamed_4

Genes (147): TMEM74B, RAB6A, TMEM230, SH2D4B, LDB3, SHLD1, HSPA12B, CDC25B, EBF4, ZCCHC3, CRLS1, C20orf141, ADK, FAM110A, AVP, PSMF1, FBXO25, CTNNA3, ISM1, LAMC3, TCF15, DDRGK1, SMOX, PLCB1, GPCPD1, SOX12, CSNK2A1, ECPAS, MRPS26, MACROD2, SEC24C, ERICH1, DDX50, FASTKD5, KBTBD11, AHNAK, TMEM239, MED17, UBOX5, C20orf96, ENTPD1, TBC1D20, DLGAP2, NRSN2, PBLD, SCRT2, GRIK2, ATRN, DEFB129, NCS1, FREM1, PRND, CHST3, VPS16, AP5S1, HAO1, TDRP, RASSF2, CLN8, TRIB3, ANKEF1, CSMD1, JAG1, TGM6, TRMT6, AAMDC, DEFB128, RC3H2, PRNP, SNAP25, SLC4A11, SIGLEC1, PTPRD, PTEN, SPEF1, RSPO4, OXT, CEP55, MICU1, FERMT1, ADISSP, PTPRA, TGM3, DEFB132, C20orf202, COL13A1, PAK5, FLRT3, CHGB, PCED1A, PRRT1B, DNAAF9, VSTM5, MYOF, IDH3B, HNRNPH3, LAMP5, CENPB, ITPA, PTGR1, GFRA4, ARHGEF10, MCM8, NRG3, SLC52A3, FAM177A1, MTAP, MAVS, CDKN2B, TASP1, SLC1A1, SRXN1, BTBD3, CFAP77, BMP2, RNF24, LSAMP, NOP56, PANK2, RAD21L1, ADRA1D, RUFY2, CPXM1, ACTA2, SNRPB, SLC23A2, DCAF10, TUSC3, ZNF343, RSF1, TCTN3, TMX4, GNRH2, DNAJC12, RBCK1, HSDL2, ZNF483, SPTLC3, PLCB4, SLX4IP, GOLGA7B, LRRN4, ADAM33, TMC2, ANGPT4, LZTS3, DNA2
Column: 41598_2024_77285_MOESM6_ESM.xlsx-ST2B_meta_all-Unnamed_5

Genes (227): B3GALT2, CCDC185, AIDA, LPCAT1, MTR, MINDY4, RD3, NIT1, KCNH1, KMO, LYSMD1, TBCE, RABGAP1L, ARHGAP30, MAPKAPK2, SLC35F3, TLR5, H3-3A, CAPN8, FAM177B, FAM89A, NUP133, UFC1, MAP3K21, CENPF, SLC6A3, TRIM17, SLC30A1, FCMR, LYST, GON4L, IL19, APCDD1L, CHD7, CD55, GJC2, KCTD3, PPOX, SEMA5A, NID1, WNT3A, LGALS8, IL24, MIXL1, B4GALT3, ESRRG, SMYD3, ACTA1, FBXO28, KLHDC9, ZNF687, CDC73, TRIM11, IL20, MED10, ZP4, HSD11B1, MT1HL1, C1orf115, LPGAT1, RIT1, SLC6A18, PLXNA2, IRX2, SPATA17, VPS72, BLCAP, TSNAX, GABPB2, NTPCR, DISP1, SLC12A5, IL10, PSEN2, USH2A, USF1, F5, ABCB10, EYA1, VN1R5, SLC30A10, CCSAP, COQ8A, HHAT, BOLA1, TNFAIP8L2-SCNM1, MTARC1, TRPV5, KHDC4, H2BC21, CFAP126, SDHC, SLC19A2, PARP1, NECTIN4, COX20, PI4KB, ARF1, PFDN2, CNIH3, EGLN1, GFUS, BATF3, PROX1, RNF187, GUK1, INTS7, CR2, UBE2QL1, ACBD3, KCNK2, PPP2R5A, PREX1, STUM, TTC13, SALL1, BMPER, SLC6A19, ADAMTS16, ICE1, ACTN2, CDC42BPA, RHOU, OBSCN, IRX4, LYPLAL1, SMYD2, RFX5, DNAH14, COA6, NENF, CD46, RGS13, RCOR3, COG2, WDR64, PTPN14, EDARADD, SV2A, SEMA6C, H3-4, SUSD4, PACC1, WDR26, CD34, TMOD4, COP1, RAB3GAP2, GALNT2, C1orf35, CACNA1C, ENAH, SYT11, SOFU1, ARV1, DISC1, ATF3, PIWIL1, PSMD4, DTL, LEFTY2, BROX, MTARC2, TRIO, H2BC26, RRP15, KCNK1, GRB10, AGT, TPO, OTUD7B, TGFB2, CELF4, USP21, HEATR1, CLPTM1L, DEDD, PCNX2, PIP5K1A, ERO1B, SDE2, CTNND2, LBR, H2AC21, GARIN4, NDUFS6, FIRRM, PGBD5, MTMR11, CEP170, HNRNPU, RAB4A, HLX, NEK2, H2AC20, MRPL55, CAPN9, ADCY2, SIPA1L2, ITPKB, TIPE2, IRX1, RPS6KC1, NSL1, SCNM1, CR1, TAS2R1, H2AC25, GPATCH2, IBA57, IRF2BP2, SF3B4, TRAF5, TARBP1, RYR2, MAP10, C1orf198, KCNA6, CATSPERE, AKT3, NIBAN1, RIMBP2, EIF2D, MARK1, SDCCAG8, DYRK3, LIN9
Column: 41598_2024_77285_MOESM6_ESM.xlsx-ST2C_liver-Unnamed_4

Genes (66): ERMP1, DMRT1, PUM3, CDKN2A, PSIP1, TUSC1, TYRP1, CCL27, PDCD1LG2, CDC37L1, SLC25A51, MTAP, VLDLR, KCNV2, SMARCA2, RPP25L, DCTN3, GALT, DMRT3, PAX5, PLGRKT, INSL6, SH2D4B, GLIS3, NFIB, SPATA6L, KDM4C, CD274, BRD10, FREM1, JAK2, ZDHHC21, CER1, AK3, SIGMAR1, CAAP1, PLPP6, MELK, MPDZ, RFX3, LURAP1L, COL13A1, SNAPC3, SLC1A1, DOCK8, CDKN2B, DMAC1, TTC39B, KANK1, RANBP6, PTPRD, SHB, CCDC171, RNF38, ENTPD1, BNC2, INSL4, DMRT2, RIC1, CNTFR, MLANA, CCL19, ARID3C, IL11RA, LDB3, CNTLN
Column: 41598_2024_77285_MOESM6_ESM.xlsx-ST2C_liver-Unnamed_5

Genes (7): UBE3C, DNAJB6, MNX1, PTPRN2, NOM1, LMBR1, RNF32
Column: 41598_2024_77285_MOESM6_ESM.xlsx-ST2C_liver-Unnamed_6

Genes (83): H4C2, H2AC11, BTN3A1, TOX, H2AC4, PDLIM2, H2BC11, RAP2A, ANXA13, H3C8, H1-1, CD101, KCNQ3, SLC34A1, ZFAT, SORBS3, ITGA3, CBX4, NEURL1B, MSI2, H3C2, FAM91A1, MROH5, FOXI1, SLIT3, EBAG9, H2BC4, H4C8, H4C3, TRIM38, ST3GAL1, F12, BIN3, WRNIP1, FBXO32, PFN3, KCNK9, H3C3, LCP2, TENM2, BTN3A3, H2BC10, RIPK1, ZNF536, TRAPPC9, H1-2, H3C1, CCAR2, H2AC12, C5orf58, INSYN2B, ZHX2, RAI1, H2AC6, H2BC12, OC90, SYBU, KLHL38, KHDRBS3, DNAAF11, TG, GGH, STC2, H1-6, MYLK4, KCNIP1, STAU2, TSHZ3, PKHD1L1, NDRG1, RGS14, PRMT2, H4C9, SLA, DOCK2, C8orf58, H4C1, KCNMB1, HFE, H2BC3, EFR3A, PDK2, TTPA
Column: 41598_2024_77285_MOESM6_ESM.xlsx-ST2D_lung-Unnamed_4

Genes (6): PPFIA1, SRP54, FAM177A1, FGF4, GRIK2, LSAMP
Column: 41598_2024_77285_MOESM6_ESM.xlsx-ST2D_lung-Unnamed_5

Genes (186): TRPV5, CTAGE8, LCMT2, PTN, CPA5, LUC7L2, ZNF106, OR2A12, MFAP1, FAM180B, MADD, OR2A5, PRKAG2, HYPK, CLCN1, PDIA3, MKRN1, ACTR3B, SERF2, NOM1, LMBR1, TAS2R3, MGAM2, OR4C45, KLRG2, CLEC5A, NDUFB2, C1QTNF4, UBE2H, MYBPC3, CASP2, KLF14, HIPK2, CTAGE4, CHCHD3, OR2A1, XRCC2, OR4C3, OR4S1, CDAN1, HAUS2, WDR76, TRIM24, VPS39, SSMEM1, CREB3L2, CLEC2L, PTPRJ, LSM8, GOLM2, SMKR1, GALNTL5, OR4X2, ANKRD7, OR2F1, OR2A25, FMC1-LUC7L2, PODXL, PRSS1, CKMT1B, TRPV6, STRC, OR9A2, KIAA1549, CTAGE6, RNF32, PTPRN2, CPA2, TMEM178B, PLXNA4, TSGA13, CKMT1A, AGBL2, ARHGEF5, KBTBD4, EXOC4, GALNT11, OR6V1, ESYT2, SLC39A13, OR2A2, NDUFS3, MRPS33, PIP, TAS2R4, MNX1, DNAJB6, SLC37A3, BRAF, TMEM87A, OR10AC1, LRRC57, ADCK2, CEP41, SERINC4, OR4X1, CPA1, MAPDA, OR2A14, OR4A47, TCAF1, COPG2, TUBGCP4, FMC1, PTPMT1, ZC3HAV1L, OR6B1, RAB19, CAPN3, FRMD5, MEST, DENND2A, MTCH2, PPIP5K1, GANC, ATP6V0A4, TCAF2, PRSS58, GSTK1, TMEM209, RHEB, ELL3, TAS2R38, CELF1, TAS2R39, TAS2R60, OR4C5, DGKI, MKLN1, TMEM62, TTBK2, TAS2R40, SVOPL, ZSCAN29, TGM7, TGM5, CCNDBP1, UBE3C, KMT2C, PRSS37, KLHDC10, MAP1A, IFT56, ZC3HC1, OR2F2, RAPSN, ZC3HAV1, STRIP2, ZYX, OR2A42, AGK, OR9A4, TMEM213, WEE2, OR4B1, UBR1, AHCYL2, NCAPG2, STARD9, KEL, EPB42, MGAM, PSMC3, TP53BP1, ARHGEF35, CATSPER2, UBN2, EPHA1, CPA4, NRF1, DENND11, CTAGE15, SPI1, SOFU1, AKR1D1, FNBP4, SSBP1, DPP6, FAM131B, OR2A7, TAS2R5, TAS2R41, SNAP23, TMEM139, EPHB6, NUP160
Column: 41598_2024_77285_MOESM6_ESM.xlsx-ST2D_lung-Unnamed_6

Genes (25): TMCC2, DEFA4, RAB29, LEMD1, SLC41A1, KIF6, SLC45A3, DSTYK, TMEM81, NFASC, PM20D1, DEFA6, KLHDC8A, MCPH1, RBBP5, ANGPT2, AGPAT5, ELK4, NUAK2, DEFB1, CDK18, SLC60A1, CNTN2, XKR5, NUCKS1
Column: 41598_2024_77285_MOESM6_ESM.xlsx-ST2E_brain-Unnamed_1

Genes (30): H2AC15, ZKSCAN8, H2AC16, H2BC17, ZNF165, H4C11, H3C10, H1-5, OR2B6, H2BC15, PGBD1, H2BC13, H4C13, ZSCAN9, PRSS16, POM121L2, H2AC14, ZKSCAN4, OR2B2, ZNF391, H3C12, ZNF184, NKAPL, H4C12, ZSCAN26, ZSCAN16, H2BC14, H2AC17, H2AC13, H3C11
Column: 41598_2024_77285_MOESM6_ESM.xlsx-ST2E_brain-Unnamed_6

Genes (69): NDUFAF5, SEL1L2, VPS16, TASP1, TGM6, PCED1A, ISM1, TMEM38B, CRLS1, TMX4, CHGB, MACROD2, OR13C4, OR13F1, PLCB4, PLCB1, PDYN, PAK5, ESF1, SHLD1, SMC2, TMC2, LAMP5, MKKS, ZNF343, TAL2, EBF4, OR13C9, OR13C3, SNRPB, MRPS26, OR13C2, LRRN4, NOP56, OR13C8, GPCPD1, UBOX5, TMEM239, FKTN, OXT, CEP78, HAO1, AVP, C20orf141, TMEM230, IDH3B, PSAT1, ANKEF1, SLX4IP, SNAP25, TRMT6, GNRH2, BMP2, CPXM1, SIRPA, PROKR2, TGM3, OR13D1, SLC23A2, GNAQ, CDS2, STK35, PCNA, SPTLC3, MCM8, PTPRA, FERMT1, OR13C5, JAG1
Column: 41598_2024_77285_MOESM6_ESM.xlsx-ST2E_brain-Unnamed_7

Genes (28): CD36, CD247, CD244, CD83, CD40, IDO2, CD320, CD93, CD1A, IL17RA, IDO1, CD68, IL17RB, CD1E, IL17RD, CD48, CD160, CD37, CD1C, CD84, CD209, CD58, CD72, CD1D, CD47, BCR, CD1B, CD70
Column: 41598_2024_77285_MOESM9_ESM.xlsx-ST5C-Immuno_mimicry_genes

Genes (92): MSH2, UVSSA, CETN2, MUTYH, NEIL3, MPG, XPC, MBD4, GTF2H4, XAB2, RAD52, EME2, XRCC3, BARD1, RAD54B, SWSAP1, CCNH, RAD50, GTF2H3, CDK7, XPA, PAXIP1, RPA2, RAD51D, MSH3, RBBP8, XRCC5, HELQ, SWI5, RAD51, ERCC4, XRCC6, DDB2, GTF2H1, MMS19, NBN, RPA3, EME1, ERCC2, RPA1, SMUG1, SHLD1, RAD23A, PMS2, SLX1A, NTHL1, DCLRE1C, NEIL2, BRCA1, ABRAXAS1, DMC1, ERCC1, NEIL1, SMC5, OGG1, GEN1, HFM1, NHEJ1, LIG4, ERCC5, MUS81, RAD23B, SLX1B, XRCC4, DDB1, MNAT1, MLH3, GTF2H2, UNG, SHLD3, MSH6, ERCC8, SMC6, ZSWIM7, RAD54L, GTF2E2, SEM1, MSH5, TDG, PDS5B, MLH1, ERCC6, SPIDR, LIG1, PRKDC, PMS1, RAD51B, GTF2H5, ERCC3, XRCC2, MSH4, SHLD2
Column: 41598_2024_77285_MOESM9_ESM.xlsx-ST5C-Unnamed_18

Paper: PMC11532416
